Paper: PMC10646941
Source: Rummagene, which extracts columns of genes from supplementary tables. Genes are given as human symbols even where the study used another organism, and not in the table's order.

Column: SC-014-D3SC02782A-s002.xlsx-HT1080_13-3L3A-bio_vs_13-bio-Gene; SC-014-D3SC02782A-s002.xlsx-HT1080_DMSO_vs_13-bio-Gene; SC-014-D3SC02782A-s002.xlsx-HT1080_DMSO_vs_13-3L3A-bio-Gene; SC-014-D3SC02782A-s002.xlsx-CaSki_13-3L3A-bio_vs_13-bio-Gene; SC-014-D3SC02782A-s002.xlsx-CaSki_DMSO_vs_13-bio-Gene; and 1 more
Genes (365): ITPRIP CORO1C TMX1 VCP LDHB XIAP RBBP7 SEC63 TXN MAGED2 TUFM MYH9 PPP6R3 TMPO ATL3 EMD SMN1 CNP ARL6IP4 RPL31 GOLGB1 TXNRD1 PPFIBP1 TUBB4B YWHAZ RPL11 BSG M6PR GOLGA3 PCCA CAND1 CAPRIN1 GNB2 IGF2BP1 GSN RAN ESRP1 PCM1 CAPZB VDAC2 RPS13 PSMD2 IPO4 PLEC NUP93 PCCB SLC16A1 SDF4 MYO1C CLTA RPN1 MPRIP SERPINH1 EXOC4 SLC16A3 ATP1A3 HSPA1B ANXA2 PPM1G ATP5F1B CDK1 PRMT1 ARF4 PSMC3 BZW1 ESYT2 RPL30 RPS3 LDHA SACK1H RPL27A RPS2 ACACB SEC16A TRIM28 SEC13 BIRC2 PTBP1 KPNB1 GCN1 RPS3A HNRNPA2B1 CAV1 RUVBL2 ARL1 RPA3 TIMM50 COPA TPM4 SELENOO FKBP8 RICTOR BANF1 RUVBL1 CSE1L TIMM13 CCN1 ACLY EGFR ABCB6 RPS4X SUB1 MSH2 RPS14 BAG2 MCCC1 TRIP13 TUBB EFEMP1 RPLP0 FXR1 DLAT LGALS1 SFPQ HSPD1 ARFGEF1 NCEH1 PKM ELAVL1 NUP205 MAP1B NCAPD2 TUBA1A RPL7A OGDH SPTLC1 CIP2A TMOD3 ACACA QSOX2 CANX HSPA8 CAD YWHAQ LARP1 C17orf75 CAPZA1 DNAJA2 MYL6 SLC25A3 COPB1 UQCRC2 TBC1D9B ITGA3 SLC7A5 SERPINE1 SCD SEC61B NUP214 CFL1 IARS1 LOXL2 RAE1 ECH1 HSPA9 PCNT CALM2 ESYT1 RPL36A MCCC2 SUN2 PCNA UBC ATP2A2 LRRC59 RPLP1 HACD3 SMC2 RPL13A H2AX MARCKS RBM14 SEPTIN9 H3-3B CD59 SLC25A5 ASPH FASN TNFAIP2 CCT5 ECPAS TMEM165 LTN1 RPL18A PPP6R1 PDIA6 SQSTM1 XPO1 RPL38 PKP2 RBM39 XPO5 CCN2 EIF2S1 TUBA4A TPM3 RHEB RPS5 NUP88 VAC14 RPS6 S100A6 AKAP8L SSBP1 LUC7L2 ACTG1 MSH6 TUBB2A TUBB6 RTN4 RPS9 TXNL1 ERLIN1 FAU RPL3 CTNNB1 EP400 HSP90B1 PAWR RPS7 TNPO1 RPL14 RPS18 IPO9 RCN1 HNRNPK RPS23 THBS1 PPP2R1B FLNB DNAJB11 CLTB SQOR UGGT1 PRKDC SLC3A2 NUP62 RPL21 HM13 AIFM1 EEF1A1 NUCLEOLIN RPL23A KRAS DBT RPL12 PSMC1 RPL10A ATXN10 YWHAE RCN2 DSTN AHNAK RPL6 PHGDH IPO11 BOLA2-SMG1P6 DNAJA1 MYO1B RPL7 PFKP RPL22 RPL17-C18orf32 PPP6C SLC25A4 LIMA1 ACTA2 HNRNPF IPO7 STT3A HEATR1 GNAI2 TOR1AIP2 LMNA CALU NXN SELENOK XPOT RPA1 HNRNPM TUBA1C CSNK1A1 BZW2 RPS8 EEF2 ELOVL1 EPRS1 GEMIN4 SPTLC2 HSPA5 MAD2L1 TUBA3D VIM FLNA RPL37 SPR PGAM5 IPO5 COL17A1 EIF4A1 GLRX3 MTOR RACK1 MBOAT7 PCBP2 TMX3 RPS11 DHCR24 TPM1 ILF2 IQGAP3 CKAP4 NME1-NME2 NPM1 RPL4 LSM14A DLST TECR TUBAL3 RTRAF RAI14 HSPB1 CCT6A MYEF2 MYL12A PC HSP90AB1 TFRC RPA2 H4C1 PKP3 RPS16 PSMD11 YBX1 EDC4 MAN1B1 AHSA1 CAVIN1 RPL23 RPN2 DYNC1H1 CLTC IGF2R ALG1 ATP5F1A RPL24 RPLP2 HK2 HSP90AA1 PHB2 MYH10 PABPC1 SLC1A5 PRDX4 RPL13 SSR1 GAPDH DIABLO SELENOF ICAM1 P4HB SEC61A1 HSD17B12 DARS1 IMMT
